Paper: PMC8095368
Source: Rummagene, which extracts columns of genes from supplementary tables. Genes are given as human symbols even where the study used another organism, and not in the table's order.

Column: NIHMS1656366-supplement-1656366_Supp_Tab1-10.xlsx-Table_S5-gene_name; NIHMS1656366-supplement-1656366_Supp_Tab1-10.xlsx-Table_S5-ensembl
Caption: in a total of 12 samples run on the Visium platform (Figure 1 A–B, **Table S1**)
Genes (120): TLE1, KCNK2, SEMA3C, RPRM, FOXP2, GRIK4, POU3F1, UNC5D, ADRA2A, PLXND1, SYT9, LIX1, OMA1, NPY2R, KCNA1, MFGE8, CUX1, SCN4B, LDB2, GPR6, SYT17, CCN2, FXYD6, CNR1, CHRNA3, CUX2, MARCKSL1, CRIM1, RELN, TOX, CCK, CBLN2, CARTPT, BCL11B, RXFP1, C1QL2, PDYN, RAC3, TRIB2, DIAPH3, KCNIP1, LMO4, MDGA1, ATP2B4, SCN3B, S100A10, TH, RGS8, NTNG2, GSG1L, PPP1R1B, ANXA1, PCP4, CPNE7, SNCG, PENK, BHLHE22, LMO3, SV2C, FAM3C, PCDH17, SYT10, COL6A1, OPN3, CALB1, GABRA5, CYP39A1, CCN1, VAT1L, WFS1, AKR1C2, LXN, ETV1, CXCL14, CNTN6, NR4A3, HTR2C, DKK3, COL24A1, SATB2, PCDH20, CACNA1E, BEND5, NR4A2, RORB, TBR1, RASGRF2, TPBG, SYNPR, SLITRK1, AKR1C3, OTX1, OPRK1, B3GALT2, CHRNA7, SYT2, FOXO1, TLE4, SOX5, DTX4, SYT6, IGFBP4, CRYM, PDE1A, KCNH4, TLE3, KITLG, INPP4B, CDH24, IGSF11, FEZF2, MEF2C, SEMA3E, TMEM163, ID2, LHX2, KCNIP2, PRSS12, NEFH, LGALS1

Column: NIHMS1656366-supplement-1656366_Supp_Tab1-10.xlsx-Table_S5-best_gene_name; NIHMS1656366-supplement-1656366_Supp_Tab1-10.xlsx-Table_S5-best_gene_ensembl
Caption: in a total of 12 samples run on the Visium platform (Figure 1 A–B, **Table S1**)
Genes (27): SEZ6, MT1G, TP53I11, PHYHIPL, VSTM2A, DACT1, TUBA3D, DOK6, ETV1, GNG2, CNR1, WSB2, CCN2, SNCG, VAMP1, CARTPT, TUBA1B, PTPRT, CRYM, GASK1B, FKBP1A, SERPINE2, PCSK1, PCP4, ARPP19, GFAP, ISLR
